Paper: PMC2706266
Source: Rummagene, which extracts columns of genes from supplementary tables. Genes are given as human symbols even where the study used another organism, and not in the table's order.

Column: 1471-2164-10-269-S2.xls-teg_list-Unnamed_4
Caption: We identified 1,5**2**  Additional file 2Tissue enriched gene list. List of 975 human tissue enriched genes  Click here for file
Genes (886): GPM6A, P2RY12, TGM4, KRT33B, NLRC4, CENPE, LRRC19, CD1A, TNP1, UGT1A3, TAGLN3, CYP2C8, GKAP1, CYP4F2, PCK1, GABRG2, CYLC1, ANKRD7, C4orf17, AMPD1, ZBTB18, LIPF, GHRL, UGT2B4, AK5, TRPM1, KRT16, CFAP157, TFF1, MUC1, PSCA, CFHR3, TM4SF4, SLC6A4, CERS3, CYP17A1, TSHR, ERICH6, SERPINA12, FMO1, OR51B4, PM20D1, DCD, AMBP, TEX44, CNTN2, TPD52L3, AS3MT, QPCT, USP13, ALAS1, ANXA8L1, CCDC7, CHIA, SLC25A31, FETUB, PSG2, PWWP3B, CIDEA, ACRV1, C22orf23, CRYBA1, PLCZ1, TSGA13, EXPH5, SEPTIN12, CHN1, SLC3A1, C4BPA, HBG2, PDE6H, RTN1, H4C6, SLCO1A2, HMGCS2, SPATA4, CAPNS2, CLDN2, NR1I3, HAO1, CD3G, ITIH3, DSG1, PKP1, HSPA4L, HOXB13, FAM217A, CASP14, BEST3, CCL21, KRT2, HBD, KLHL41, ADAD1, SVEP1, BPIFA2, KIF14, INHBE, GPAT4, BMP1, PDC, CNTF, CRH, GP1BB, TEKT3, SLC17A3, VCX, TEX15, MPP4, PGLYRP1, SPANXD, BEST1, B3GALT2, SLC38A4, AHSG, RDH16, MYPN, DNTT, INHBA, STS, SV2A, SLC4A1, CFHR2, H2BC1, VN1R4, ADAM32, VSNL1, TMEM52B, GNG3, FGF12, TCP11, FAM81B, CUBN, LYPD4, SH2D1A, GLIPR1L2, MYL1, COL9A1, OPTC, RNASE2, TSACC, NEBL, TCERG1L, AKR1B1, TSSK2, TRIM63, DDC, SLN, CTSG, GAGE5, ERVH48-1, MUC4, EPB42, SLC10A1, GSG1, CA3, WWC1, WFDC5, YBX2, CABYR, GABRA1, LDHC, NAA16, MYH4, UGT1A4, APOH, TTPA, FLNC, DEFA6, CRP, BPI, KLK3, DNAJC5G, CADM3, TDRD1, EPPIN, SPATA16, CCDC110, KRT34, MYF6, NUP210L, KCNE2, HTN3, UGT2B11, HORMAD2, A1CF, FABP7, CYP2A6, TMT1B, CHRDL2, ROPN1L, ANO7, IGF2, CALR3, MYH8, NKAIN2, TTC29, SUN3, ARG1, GNGT1, SPTA1, ASPRV1, ENPEP, AKR1D1, PAPPA, DAW1, NCAPG, PPBP, SPMIP9, PYGM, SLCO1B1, CYP4F11, MOBP, NEK2, SLC7A7, CYP2C9, RGS4, MYOZ1, TPO, IDI2, FNDC8, TRIM36, HMBS, FCAR, CCDC63, KISS1, F9, MMP3, SPANXB1, STEAP2, NEB, CLRN3, OTC, RYR1, GPR22, GARIN1B, SERPINA10, CA1, VWA3A, TNNT3, ATP4B, APOA2, NEUROD2, HRG, MEIOB, CCKAR, LECT2, LBP, SNAP25, GH1, CLUL1, SERPIND1, ENO3, FABP4, PRM1, SERPINC1, BTN1A1, CYP2B6, ADAMDEC1, SERPINB12, DEFA1, SI, AMY1A, INSL4, SLC22A8, CPS1, HGF, FSCB, TDO2, NFE2, SERPINB5, CPA4, UTS2, INPP5J, CYP2C19, NKX2-5, SEL1L2, FHL3, LY6G6C, NEFM, MMP8, BNC1, CYP21A2, SAG, TF, DYDC1, LYZL1, SLC26A9, ANKRD23, GNAO1, FDCSP, VXN, RET, ASGR2, NAT2, HMGB4, SCARB1, KRTAP9-8, CFB, CST1, NRSN1, GPC3, PSG5, TUBA3E, CASQ2, APOC3, SNAP91, PGC, RNASE3, PDZK1, ERMN, DAZ2, KEL, SYCP2, SCGB2A2, CFHR5, AMY2A, NOVA1, OPN1MW, GJB4, BAAT, SPEM2, HPX, LCE2B, ASB2, CALML5, VTN, HORMAD1, ANKRD1, PXDNL, SLC2A2, ADGRG3, FAM163A, CCDC87, FABP2, SCEL, MUC16, ALPG, ASGR1, IMPG2, DPEP1, ACRBP, HSFY2, TKTL1, CRCT1, SLC13A3, FBP2, XIRP1, LPA, HSPB9, DEFA5, MPO, DUOX2, ASB17, MST1, ATP4A, C9orf43, PRRT2, CNTNAP4, SOX30, DAZL, ANGPTL3, CPN1, PBK, CMTM2, SPATA9, PDLIM3, PSG9, CDSN, UGT2B10, CGA, HSF2BP, RNF17, CLEC4D, KLHDC8A, RNF32, GH2, GCM1, RFX4, SLC17A7, SYN1, NECAB1, WFDC2, CCL25, TRIM10, CA12, AMY2B, KCNIP1, ZMYND10, PGA5, KCNJ15, CSH2, KLK4, TAC3, C5, STX1B, TBX1, SEPTIN5, SLC13A1, SERPINB7, RHAG, SLC26A4, ANKRD30A, PGLYRP2, KRT71, SLC17A4, CCT6B, CHRNB1, PMEL, SNCB, LPO, CPNE4, DIO2, FLG, TEX55, CST9L, SIGLEC6, SEMG1, C9orf57, SAXO1, MYH1, TCP10L, TERB1, CFHR1, GPR87, ORM2, AGMAT, CAPN6, ATP2A1, CNTD1, LIPC, TRIM58, STARD6, DAZ3, EPYC, MS4A3, REEP2, LYPD3, PAX2, TRPM8, TSBP1, ADAMTS6, IGFBP1, VCX2, S100A9, ATP1B4, FOXG1, HPCA, SSX7, SIRPD, ANLN, SFTPC, SPTLC3, FATE1, CCIN, SERPINA7, NXPE4, DEUP1, TAT, SLC37A1, IGF2BP3, PLAC1, ELANE, XIRP2, TBR1, GARIN4, CRISP2, H4C9, LGALS13, CLCNKB, PGBD5, DEFB129, ORM1, STPG4, CYP8B1, PTH, NR1I2, CDKN3, CYP3A7, PSG11, SPACA7, ITIH1, SLC12A3, UGT1A1, PAGE4, RGS7, MAEL, TULP1, BRDT, SLCO1B3, TSPAN7, F2, HSPB3, SLC39A12, CCR8, TMPRSS2, SERPINB2, IQUB, PSG7, CPLX2, SLC12A1, SERPINA1, CFAP92, SERPINB10, NPHS2, H2AC1, KRT9, PPP3R2, COLEC10, CTSE, CIDEC, TINAG, H2AP, CYP2A13, ABCA4, DCT, LCA5L, GC, HTRA4, F13B, AGBL1, RHO, ODF1, ALOX15, TPPP2, SEMG2, NEUROD1, ADH1C, CNTN1, AQP9, CAMP, PADI4, PLIN1, SFTPB, PDE6A, KLHL40, CYP3A5, CDIN1, CYP4F3, TFPI2, CDHR5, CATSPERT, RSPH10B, BOLL, KRT10, TEX35, TFR2, RHCE, EGFL6, NPPA, GYPE, PRTN3, ACOT12, HBB, CLCA1, PRG3, TNNI3, MYBPC3, FGB, CABP1, SPATA22, PTH1R, MUC6, SLC26A8, RS1, CCNA1, TMEM144, SULT1E1, SLC17A2, TMCO5A, PPEF2, CYP11B1, CKAP2L, SLC17A1, ADAM12, CNGB3, HP, AZU1, C8A, DAZ1, ABRA, ANKRD2, ITIH4, SPESP1, PVALB, SACK1B, KRT33A, MKI67, DDX4, CCL27, INHBC, MLF1, ROPN1, SHCBP1L, XAGE5, ACSBG2, AKAP4, DHRS9, S1PR2, CYLC2, SLC8A2, PKHD1L1, MC2R, ACR, IMPG1, PAPPA2, EVI2A, UPB1, GCKR, CBLL2, CEACAM7, CYP2E1, RGR, SPA17, DSC1, GAL, ATP6V0D2, RAG1, MYOT, SPP2, ADH4, RNASE11, RRH, ADA, GAP43, ALPP, RYR2, IL13RA2, EPX, NKX3-1, CA10, SLC26A7, GPRC5A, CYP2A7, F11, RIMS1, KRTAP9-2, FLT1, TRDN, BNIPL, CEL, CABP5, PROC, TEX14, HJV, S100A7A, CORIN, FDX1, MAT1A, OBSCN, KLK7, KIF5A, AGXT2, NAT8, GYPB, MYH2, SLC22A6, GABRA6, TSPY1, APOA1, BPIFC, UMOD, UBE2U, GAPDHS, CSHL1, OVGP1, NCAN, MAB21L1, CCDC83, ALPI, ALDH3A1, RLBP1, C1orf105, AFM, FMR1NB, KRT1, SH3GL2, CSN1S1, CYP11B2, SPATS1, LGALS14, KRTAP1-5, TSPY2, CEACAM8, GYPA, CST5, ZC3H11D, LRTM1, UBQLN3, SAA4, KLK1, ZPBP, QTMAN, APOB, PGK2, DKKL1, CSH1, SYN2, TG, CYP1A2, CYP2C18, MBL2, ATP6V1B1, SLC22A25, STK31, DAZ4, APOC2, GNMT, RCVRN, BBOX1, TTLL6, SYNPR, CPB2, RBP4, HPR, SMCP, HSD17B6, AGER, ACP3, NT5C1B, GCNT4, TNNI1, CABS1, RHD, PHF7, ALB, DNAAF8, FGF14, A1BG, SLC34A1, SLC6A16, GLS2, SLC22A1, MCOLN3, CFHR4, PSG1, SLC22A2, PLD5, SPACA1, KCNJ13, ALAS2, CYP19A1, RGS22, ACSM5, GABBR2, RBM46, TEKT5, SLC7A9, OTX2, TESMIN, SPINK1, DEPDC1B, AKAP3, SCGB1D2, CES1, S100A12, TNFRSF11B, VNN2, ASPM, CYP3A43, STAC3, MYH13, TMOD4, TPTE2, DEFA3, KL, BPIFA1, UHRF1, GLYATL1, MYBPC2, DNASE2B, SLC30A4, DEFA4, HRC, CPN2, MS4A14, CCDC62, UGT8, ATP12A, CST7, TFF3, HTN1, DNAJC5B, GKN1, ACTL7A, TTN, SPATA17, TKTL2, H2BC9, ITIH2, CYP3A4, DUX1, POF1B, EQTN, FGL1, FGG, TYRP1, GYS2, PMP2, BPIFB1, PRG4, PHYHIP, KLKB1, SDS, PSG3, STXBP1, PSG4, HBG1, IZUMO4, NPY, CHGB, S100A8, DYNLRB2, TMEM38A, MRC1, TGIF2LX, C9, GABRB1, ASB5, TPTE, UGT2B15, XAGE3, MYLK2, UPP2, ADH6, LYZL2, SOX5, DSC3, FKBP6, OLAH, TTR, JPH1, ADAM2, UGT2B17, TNNT1, LINGO1, SEPTIN3, RAB3A, C4BPB, GTF2A1L, CLEC12A, TERB2, PIWIL1, SYCP1, SPOCK3, UCK2, TFF2, DPP6, ABCB1, AHSP, FGA, CALCRL, VGLL1, CLTRN, SERPINA4, GTSF1, CYP7A1, SYCP3, RPE65, GNAT1, TH, CCDC54, XAGE2, FMO3, AGXT, TSPAN10, SFN, HSD11B1, ZIC1, C6, TCHH, MYL7, SHOX, SERPINA6, TMEM45A, IL37, CYBB, MLANA, ADAM30, RNF113B, ANO2, PSG6, C8B, PON1, FSCN3, MYBPC1

Column: 1471-2164-10-269-S1.xls-hkg_list_rep-Unnamed_6
Caption: We identified **1**  Additional file 1Housekeeping gene list. List of 1552 human housekeeping genes  Click here for file
Genes (1448): LDB1, SFSWAP, DPF2, GNG5, UBQLN1, ATP5PO, UBA1, AKT1S1, HDGF, REXO2, PEDS1-UBE2V1, NOP10, B3GNT6, RPL19, RPL24, DHPS, HNRNPUL1, TAF6, SLIRP, ATF6B, APLP2, GIGYF2, MEAF6, NUB1, DNAJA1, UBA3, ANAPC7, TSR2, GNAI2, PABPN1, UBE2B, PTP4A2, RPS5, SPCS2, NDEL1, CBX5, OAZ1, SSR3, RPL34, ARHGAP17, SPATA20, PCBP2, EIF3L, SAFB2, FKBP3, KXD1, ZNF615, RPS24, ANKRD40, EIF4H, NDUFB11, SH3GLB1, PPP1R14B, EEF1D, CMPK1, NUP42, RNF11, MAPK3, FLYWCH2, BRK1, SLC25A3, AGAP4, TNFRSF13C, AP3M1, CDC42SE1, FKBP2, RAB8B, PPP1CB, SMURF2, CLK1, RPL17, WBP2, STK25, MICU1, MT-ND6, MARCKSL1, ARHGAP35, CREB3, PCBP1, DBNL, FKBP11, EXOC7, HARBI1, HINT1, SNRNP70, PSMB2, NGRN, HMGN1, ACTN1, BNIP3L, AHSA1, BTBD2, CCNK, UBE2D3, EWSR1, RPS20, RPL28, COPS6, MCMBP, DCTN3, NUP98, CCDC124, ST13, RPL18A, HEXB, CAPRIN1, CD63, MRPL3, PSMA4, DRG1, BRD8, TRIR, UTP11, DYNC1I2, SLC3A2, EIF4A1, PHF12, CSDE1, RPL30, MAF1, PFN1, WASHC2A, EIF3E, RPL14, TMSB10, NDUFA6, GGPS1, CALR, KDM1A, CSNK2B, VAMP2, TAOK3, EIF3M, BRD4, FAM107B, RPL12, BRD2, RNF13, IARS1, JUND, PSMD6, PDCD6IP, FAF1, PRCC, SYNGR2, CHMP2A, CALM1, RPL18, FLOT2, POLR2I, PPM1G, PSMB7, DDX24, SAP18, LDHA, TOP1, CIZ1, ZFAND3, ARL8B, ATF7, EIF2S2, OBSL1, CYBC1, ADD1, STIP1, LTV1, IFNGR1, NOC2L, TMSB4X, MRFAP1L1, PDIA3, TANGO2, DNAJC8, RACK1, ZC3H18, CLTB, TLK1, TUBA1B, RAB5A, SNX1, QKI, ISCU, ERCC1, ARL6IP1, CCNG1, RNF10, AFTPH, PODNL1, ARF1, BPTF, ARHGDIB, RAC1, COPA, ANAPC2, ADIPOR1, ZNF254, API5, GFUS, SKP1, SPTAN1, UBR4, SPECC1L, NDUFV2, ATG3, RAB5B, BAZ2A, RNF41, GDI2, SPTSSA, SLC71A1, HMGB1, CLK4, DCTN1, SUB1, SLC44A2, EIF4G1, NECAP2, UBAP2L, HSPA5, ACTA2, SETD3, RNF5, KIAA1143, TMEM245, CSNK1A1, RPS6, HIF1A, TXN, RPL29, NAP1L1, CTCF, ANKRD11, RABL6, CSNK1E, MRPS6, GNB1, ZNF544, FOS, INO80E, GOLM2, FLOT1, SENP3, CLTA, EIF4G2, ATP5MF, DHX30, AKT1, RPL36AL, WDR26, EDF1, SYNRG, RPL37A, TTC1, RBM17, PRICKLE4, EIF4E2, DNM2, CRIPT, NPTN, CD14, DNAJB1, FAM53C, LTAP1, EI24, HSBP1, RPSA, COPB1, SEPTIN9, ZNF675, THAP3, GPBP1L1, GPS2, HNRNPDL, SUMO1, MEPCE, ATP6V1G2, ZNF207, BCAP31, MED30, SNRPD2, AKIRIN1, SERINC3, HLA-DQB1, NSL1, ATP5MK, ZNF738, MRPS18C, UBE2F, ZNF493, FAM193A, RPL8, DAP3, ARPC2, PPP2CB, BUD31, PDCD5, QRICH1, ZNG1E, CHCHD2, HMGN2, DVL3, PARK7, CREBBP, RANBP9, USP7, MBNL1, COX4I1, VPS53, LAMTOR5, RPL6, RBM5, RAD23A, WASHC2C, RPS3, SET, SF1, HDDC2, PTGES3, YME1L1, SRSF10, UBE2K, MAPK9, RHOC, ACP1, AIDA, TARDBP, ZMAT2, RIOK3, SF3B1, OSER1, SOS2, UBE2I, NFE2L2, GSTM4, ARPC3, EIF2B2, CDV3, HIPK1, TCEA1, FBXO9, FNBP1, SMARCE1, MARK2, STAM2, ERP44, CTDNEP1, RPS17, YWHAB, ARCN1, TAF9B, ATF1, TRIP12, DYRK1A, TRPC4AP, RBM3, SEC14L1, PSEN1, UQCRH, CD2BP2, UBE2L3, NOA1, PRRC2A, UBE2Z, ATP5F1A, ARPC5, ERGIC3, NDRG1, SRSF7, COX20, RPL32, CLASP1, LRRC37A3, CYB5R3, PNISR, HLA-A, COX5B, THOC7, ATP5IF1, OTUB1, TPM3, ACTR3, HLA-C, SNX4, CHIC2, SNX2, PYDC1, LAPTM4A, RAB5C, ARL2, SDHAF3, RPF1, NXF1, RAN, ODC1, CHERP, CNOT1, ANXA7, EGR1, LRRC59, GDI1, DDT, CLNS1A, RNASET2, STAMBP, TCF7L1, GLUL, SCP2, YJU2B, H1-0, YWHAZ, CTAGE6, KRT80, TESK1, RPS11, ATP5F1B, MT-ND4L, CETN3, DDOST, NCOA5, DYNC1H1, RPL38, MAZ, UBE2G1, APRT, PSMC3, ZNF565, ATP13A1, DHX15, POLR2A, EIF3I, LSM3, GOLPH3L, CCNT1, TIPRL, UCN3, NEDD8, ZFP36, GNL3, VTI1B, CNOT2, AAK1, DYNLRB1, EIF2S3, NDUFAF3, C1QBP, TRIM33, COX8A, ZNF587, DCTN4, POM121, HLA-B, KLHDC3, BCOR, RAB10, NDUFC2, GORASP2, GFRA4, UBXN4, PAPOLA, ATP2C1, ANP32B, MTCH1, EEF2, TTC17, FOSB, APEX1, NUDC, WDR33, PABPC3, ADRM1, MRPL38, SART1, PPP1CC, TPT1, SLC25A39, EIF3G, TLE5, ARHGDIA, EEF1G, LCMT1, CDK8, CFL1, KLF10, RAD23B, HNRNPD, SPAG7, TCP1, PPP1R11, ARL1, VDAC3, EIF3H, ERLIN1, SH3BP1, RPS18, PEX10, PPIAL4A, RTF1, RNF181, ANP32D, BAG6, PAF1, ESD, RSL1D1, CAPNS1, LARS1, UCHL5, PNPLA7, TMEM59, MBTPS1, GPBP1, SERF2, NUP54, GOLGA5, ANP32A, HAX1, NPM1, CTNNA1, UBA2, TAF10, CALU, CAB39, COPS3, DYNLL1, SRP14, ELOB, GRB2, TFDP3, ZNF595, SLAIN2, KPNA4, ERGIC1, HYOU1, PUM2, LARP1, PABPC1, ZNF138, MAPRE1, SS18, NOL12, GABARAP, MEF2A, RNF220, PUF60, CD74, TBC1D3, MAPKAPK3, PRR12, HNRNPUL2, INTS10, RPN1, RPS4Y1, TXNL1, TSPYL1, ZNF486, ATP5PD, ZNF616, DISC1, ADAM33, ANXA6, TUBA1C, NUCB1, NDUFA13, RPL26L1, RAB11B, BACC1, GNS, TPM4, NCOA1, TPD52L2, SLC35B1, GLRX5, NUTF2, PARP1, USF2, UQCR11, TLX2, CUL1, VPS26A, SMIM19, CAMTA2, TMEM121B, RPS28, PCGF3, GSR, ZNF91, FBXL5, ATRAID, MBD2, TMX1, GNB2, BMI1, RPS15A, YWHAE, TMX2, LDHB, IPO5, FTH1, COPE, SSRP1, GAPDH, SOD1, NRBP1, DDX3X, APBB1, NOMO1, FRG1, KPNB1, CCDC86, CSNK2A2, NUMA1, NDUFA3, CD81, METTL26, PHPT1, AP2A2, COG1, NDUFAF2, H2AZ1, EXOSC10, TOMM22, FNTA, FXR2, PRPF8, NUCLEOLIN, PTPA, MCOLN1, COX16, PEX19, H3-3B, RPL36, NAA50, TM9SF2, MAP4, RNF130, NFYB, ILF3, KARS1, ZNF93, SERBP1, RAB6A, ACTR10, UBE2G2, MED6, ELAVL1, SOX10, SSBP1, SRSF6, PCSK7, AP3D1, GSTM2, STX8, C19orf53, PPT1, RMND5A, RTN4, PDCD10, GGT7, SHANK3, PRDX1, HNRNPA2B1, CAPZB, ATAD3B, FEZ2, FOXP4, ETFB, BCL7B, RPS2, LENG8, SSR2, BMP2K, IFNAR1, ZNF680, RBM25, CYCS, NDUFA10, PCNP, CHCHD5, MSL3, THRAP3, ZCRB1, HLA-DRB3, STUB1, NDUFAF4, CLASRP, POLR2K, RUFY1, ME2, SEC62, COX7A2, SYF2, MGRN1, DDX18, GNAQ, RPL4, TBCA, KIAA1191, POLR2F, POGZ, PRNP, RPS29, SF3B2, ARF4, ZFR, PRKAR1A, ZC3H4, ERG28, ATF7IP, LUC7L2, EGLN1, HNRNPL, RPL23, SMAP2, TM9SF3, CIRBP, LCE3E, EIF4A2, POMZP3, COX7C, RANBP3, DRAP1, NDUFA8, TMEM14C, CDC123, PARP6, RPL3, GID8, UBL7, FARSB, SH2B1, UBE2Q1, HNRNPA3, COX6A1, DPP7, LRRFIP2, EFCAB14, SLC25A5, DAZAP1, TPM1, SEPTIN7, RPL37, GNAS, KHDRBS1, SGTA, ZNF737, SETD5, PDE6D, MORF4L2, CALM3, DTNB, TRAP1, LMAN1, ATP5MC1, CELF1, MATR3, FDPS, GRSF1, SON, HDAC2, ZNF492, PPP1CA, MRFAP1, SOD3, ATP6V0E1, SNX3, HNRNPC, ATP5MG, SDCBP, CCDC47, TMEM123, RBM22, CCT6A, SRF, MACROH2A1, PDHA1, KIF22, ADNP, APOLD1, STT3B, RPS15, POLR2L, BCCIP, FCHSD2, NDUFA12, JUN, VTA1, SDHAF2, DDX6, DNAJC7, NDFIP1, SRP72, ATN1, SURF2, EMC7, RPL26, ANTKMT, WASHC5, ARMH3, PTEN, KLF1, GHITM, WBP11, NOL7, STX7, CD59, PSMB3, SCNM1, UBE2V1, RAB11A, PAPOLB, RBAK, MTA1, SCAMP3, XRCC5, NUDT3, ADD3, HLA-DRB1, TMEM230, HLA-DPA1, PPHLN1, MPC1, CETN2, GATAD2A, MBIP, TIMMDC1, SRSF4, SH3BGRL, PCSK1N, VKORC1, CSNK2A1, UROS, PPP2R2A, ANAPC13, COPB2, SRSF3, ENSA, ALG9, TMEM209, CSNK1A1L, ITFG1, TCF25, LGALS1, ZMYND8, H4C3, UBE2M, RPS4X, CHD4, PHF21A, RPS9, VDAC2, RPS25, UBE2J1, VPS28, UFC1, SNURF, PAGR1, NAPA, AZI2, RTN3, PRDX5, POLR1D, LEPROT, PRPF6, GON4L, PFDN2, DDX17, ATP5MC2, TSLIG2, MED21, CACYBP, OGFOD1, RPS16, PLPP1, PDZD11, EIF3D, VPS8, PPP2R5C, ARNT, MEA1, NME2, EAPP, LMBRD1, RPL35, RPS3A, HSPA1B, PARP2, ARF6, RUSF1, MFF, U2AF2, BTF3L4, SH3TC1, CASQ1, CHMP5, PRPS1L1, RTF2, SUPT4H1, TCERG1, RPS23, MFN2, CDC37, HOMEZ, ZRSR2, AK2, RBMXL2, WTAP, RIC8A, MANBAL, CHKA, KRTAP2-1, NAP1L4, KLC1, HECTD3, RXRA, ZFAND6, VAPA, CD300LG, HNRNPK, MAT2A, DSTN, POLDIP3, NONO, NBPF3, GLG1, ATP6V1C1, MDH2, KDM3B, EXOSC1, MMADHC, CLIC4, PAFAH1B1, CUTA, AGFG1, FXR1, PEA15, RAB2A, EIF5, RAB8A, MRPS30, MKNK1, AMDHD2, DCTN6, PFDN5, RYBP, MORF4L1, CCT3, FAM120A, RPL10, EIF4E, RABEP2, CYB5B, KLF7, NECAP1, PPP2CA, F8A1, PSPC1, ZNF548, MRPL18, SSU72, SH3GL1, MAPRE2, SYNE1, UTF1, LRPAP1, SPG21, TRA2B, SNRPE, SRRM2, SAMM50, MRPS21, PSMA1, ZNF347, ARID1A, TMCC2, EPS15, ACTA1, VGLL4, ZFPL1, RNF168, C6orf62, AGAP3, CD164, GMPS, PCMT1, RWDD4, MAX, CUX1, NDUFS5, GPX4, MRPL40, STAU2, EPB41L2, RBM6, DCPS, MTSS1, TMEM176A, ZYX, GOLGA7, CASC3, THAP4, HDLBP, PTPRA, HSPA8, KCMF1, YPEL5, PSMD3, VPS25, PSMF1, GLUD2, SRP68, RPL23A, EID1, SRRM1, GSTP1, YEATS4, GOT2, CNOT7, CDK12, PHB1, UBTF, PFDN6, SBDS, OXSR1, RPS14, C9orf78, GTF3A, ATP6V1G1, NBPF14, PPA1, RBM39, PPP1R2, PAIP2, PSMD8, GMPPA, YIPF3, SNU13, GTF3C6, PTMA, ELOVL5, GATAD2B, ARL6IP4, RPS12, ARMC10, TIAL1, PFKP, DDX47, EIF3J, ZNF195, PSMB4, NUDT4B, RPS27A, NOMO2, AUP1, NUMB, NIFK, CDKN1B, PRPF38A, DDX5, DAD1, ELF2, COX6B1, PPIL3, SORBS3, ATP1A1, GOSR1, TUBA4B, CWC15, RHOB, EIF3K, SNAP29, PGD, PSMC2, ZNRD2, SAT1, DNAJC19, BSG, SPIN2A, SMU1, EIF2AK1, EIF4B, HNRNPAB, HSF1, EIF3F, VIM, ALDOA, FBXO7, NSMAF, SUMF2, TMEM50B, OSBPL9, ATP5F1C, HNRNPR, DDA1, PPM1A, UBE2H, PITRM1, COMMD6, CIC, ANXA5, POLR2E, GRINA, NRDC, RNPS1, CAPZA2, COPS7B, GTF2A2, GPATCH2L, FBXO3, YTHDC1, MT-CO2, RPL7, NRAS, KPNA2, SEC22B, YBX1, GLOD4, BTG1, NDUFS6, G3BP2, ARF3, SIPA1, ACTN4, HADHA, HNRNPU, TMEM167B, RPL9, HNF1A, MARCHF8, TMEM248, ATF6, SRSF5, PARN, CCNL1, NDUFB8, SECISBP2, GTF2I, FAM177A1, TAB2, PSMG2, INTS3, PDE8A, NUCKS1, BANF1, CCL4L2, YTHDF3, XRCC6, ATIC, AFF4, ITM2B, TXNDC12, BTF3, CDC42, TPI1, UBA52, RAB35, HNRNPA0, ACSL3, SUMO2, FKBP4, EEF1A1, SULT1A1, USP22, PRRC2C, STX18, NDUFB6, PMPCB, NACA2, TJAP1, CSTF1, TMCO1, GTF2IRD2, CORO1C, PSMD14, IFT57, PPP1R10, REEP5, RSPRY1, ACTB, AKIRIN2, TMED2, B3GALT4, HMGA1, TCOF1, HSP90B1, UBE2D1, PSMD11, RHOA, GGNBP2, DDX23, SFPQ, GGA2, LSM7, ITGB1BP1, NOP53, DAZAP2, PEDS1, KHSRP, SH3GLB2, CDC26, STARD3, SMDT1, RPL21, NSMCE1, FBXO25, NBPF15, TXNIP, CSNK1D, TMBIM6, HSD17B12, TFCP2, SPTBN1, DEGS1, GSPT1, MAU2, RHOT1, CNOT3, RPS27L, TERF2, SLBP, RNASEH2C, RPL10L, HSD17B11, DPY30, PRPS1, HMGN3, MAPKAP1, CSTB, COX5A, TMEM259, CTSD, SARAF, SNX9, SMG9, PRKCSH, KAT8, HSPB1, PSIP1, ATP6V1F, SEC16A, SAP30BP, PPP4R3A, MTIF3, ZNF695, ZNF430, PRPF31, ZNF257, ATP5ME, OPTN, MCM4, SNRPC, CCNI, SRP9, ANAPC15, RNF185, ZFAND5, COX6C, APP, AMD1, WASHC3, SYNCRIP, RAB7A, FIP1L1, ATXN10, MYG1, VPS29, OCIAD1, PHACTR4, GSK3B, RAB1A, PSMD7, HSPE1, TPM2, CCDC167, TBC1D1, SEC63, DDX19A, TMEM14B, UBE2E3, CHD8, LLPH, CAPZA1, SNRPD3, ARFGAP3, NKAPD1, PPIB, FAM32A, DESI1, ZSWIM8, DARS1, ACTG1, WBP1, UBB, SUMO3, RAF1, PDAP1, UTP4, BABAM2, EMC4, CANX, CCT5, CD99, SHISA5, EMC9, ATXN2, B2M, EIF2A, HIGD1A, IDH3G, SLC25A6, NFE2L1, YY1AP1, RGMA, CCND3, MAPK1, PMF1, POMP, IL18BP, DAPK3, ENY2, LYRM1, ACTR2, ZNF43, PA2G4, PPP6C, CDK9, PPIA, PKM, UXT, PSMC4, PPP1R7, RPS19, IFI27L2, BLOC1S1, STRAP, DLGAP4, NACA, ANAPC5, TIMM23, EMD, RAP1B, ARF5, RCN2, EIF3A, BASP1, HP1BP3, RPL35A, TSG101, SMARCC2, ATP5PB, CDK18, B4GALT5, SRI, LARGE2, HSP90AA1, STK24, ECH1, FDFT1, TAF15, CAP1, THYN1, VAMP3, MRPS15, CFDP1, ZNF117, MAPKAPK2, DENR, NOSIP, HNRNPH3, TOB1, CNBP, STAU1, KMT5B, PROSER1, NDUFB5, HSPD1, IK, HNRNPH1, MARK3, SCAF8, PHF10, MAP7D1, ACOT13, SZRD1, DDX27, RPS7, ADH5, P4HB, UBL5, CDC50A, ARGLU1, TFG, B4GALT1, HERPUD1, UBC, RCOR3, FTL, SRM, URM1, NCSTN, EIF1AX, RAB1B, HEXA, PITPNA, RAB14, RPL22, COMT, RSRC2, ETF1, NFYC, YWHAQ, CDK16, ELF1, GOLPH3, PICALM, RPL11, ARL8A, CD79B, SIRT2, TUBB4B, RPS10, MARCHF6, CCDC90B, C11orf58, ATP5MC3, NDUFB9, EXOSC8, NBPF11, METTL17, NBPF12, ZC3H15, NCOA6, SAFB, TCF3, BRD3, C1orf21, SMS, RPL5, YY1, VKORC1L1, RIPOR1, ZNF208, HSP90AB1, TMEM50A, FUBP1, RBBP7, RNF141, ARL6IP5, DIDO1, AP2M1
